Paper: PMC5865164
Source: Rummagene, which extracts columns of genes from supplementary tables. Genes are given as human symbols even where the study used another organism, and not in the table's order.

Column: 41598_2018_Article_23508.nxml--Gene
Caption: In a total genomic region of 20,6**3**  Polymorphic sites and density for the three HSPA1 and five neighboring genes reveal that HSPA1A and HSPA1B have low mutational loads. These data are derived from the 1000-Genomes (1000 g) and ExAC datasets. (SNP Density = SNP N/Region Length)NHSPA1AHSPA1BHSPA1LVARSLSM2C6orf48NEUSLC44A4
Genes (6): HSPA1A, HSPA1B, HSPA1L, LSM2, SLC44A4, VARS1
